Paper: PMC4123605
Gene lists read by software from the paper's tables and supplementary files (Rummagene). Names were converted to human gene symbols, whatever the organism studied; row order is not kept.

Column: fpubh-02-00112.nxml--Gene_bold_indicates_novel_finding
Caption: measures of vitamin B6 (n = 1) (22), vitamin B12 (n = 12) (22–24, **3**)  Significant associations of 16 previously reported associations of Vitamin B6, Vitamin B12, and folateALPLCUBNTCN1MS4A3FUT2
Genes (8): ADCYAP1R1 ALPL CUBN FUT2 MYT1L NBPF3 RASIP1 TCN1

Column: fpubh-02-00112.nxml--Gene
Caption: measures of vitamin B6 (n = 1) (22), vitamin B12 (n = 12) (22–24, **3**)  Significant associations of 16 previously reported associations of Vitamin B6, Vitamin B12, and folateALPLCUBNTCN1MS4A3FUT2
Genes (5): ALPL CUBN FUT2 MS4A3 TCN1

Column: Data_Sheet1.DOCX-0-Gene
Caption: Click here for additional data file
Genes (14): ABCD4 ALPL CD320 CLYBL CUBN FIGN FOLR3 FUT2 FUT6 MMD MMUT MS4A3 TCN1 TCN2
